Gene lists read by software from the paper's tables and supplementary files (Rummagene). Names were converted to human gene symbols, whatever the organism studied; row order is not kept.

Genes (80): CYP1A2 UGT1A8 HSD3B2 CYP7A1 HSD17B7 UGT2B7 DHRS11 UGT2B11 KISS1R UGT2B15 AKR1D1 CYP3A5 UGT2B4 HSD17B2 CYP11A1 HSD17B3 CYP2E1 AKR1C1 SULT1E1 CYP17A1 TAC3 UGT1A4 HSD3B1 LRTOMT UGT2A3 HSD17B1 HSD17B8 UGT1A6 GNRH1 UGT1A3 CYP1A1 NR0B2 CYP21A2 CYP7B1 UGT1A9 CYP3A7 LHB SRD5A1 SRD5A2 SULT2B1 AKR1C4 HSD17B6 AKR1C2 UGT2B28 UGT2A1 UGT2B17 TACR3 CYP11B2 UGT1A7 SRD5A3 UGT2B10 ALB SHBG UGT2A2 HSD17B12 CYP19A1 GNRHR FSHB SLCO1B3 AKR1C3 AR UGT1A10 STS LHCGR CYP3A4 HSD11B2 FSHR CYP11B1 LRP2 PDYN KISS1 OPRK1 COMT CYP1B1 GPRC6A ABCG2 UGT1A1 FKBP4 HSD11B1 UGT1A5
Column: elife-58615-supp10.txt--Gene_name
Caption: SNP-based heritability is explained by variation at genes in enriched pathways (see Supplementary files 8–**10**)  SNP heritabilities and level of population stratification as estimated by LD Score regression (Finucane et al., 2015) using the full set of baseline and cell-type-specific annotations for each biomarker trait, with height as a baseline.The lower estimates of LD Score regression SNP-based heritability relative to HESS are expected (Shi et al., 2016). Best h2 intercept refers to the intercept of the inflation for the best-fitting simulation results in the h2-derived causal SNP estimates (Materials and methods)

Genes (250): PIK3C2B CREB3L1 INSL4 AKT1 RAB40C RASA1 RAB15 MAP3K2 IRS1 INS RAB17 RAB6B RAB22A RASSF6 MAPK11 MRAS RASSF1 FOS RAB36 RAF1 MAPK6 RAB11B RAB20 ADCY6 MAPKAP1 RAB4B SSTR5 RAB4A RAB11A PIK3R4 RAB21 RAB30 MAP3K12 PTEN RASIP1 RABL3 RIN1 RABAC1 MAP2K3 FOXO1 IFT22 MAP3K5 THRA ADCY2 RAB12 SH2B3 RAB1B IGF1R SSTR4 MAP3K7 RIN3 SHC1 RAB27B MAPK8IP2 JAK2 IRS2 PIK3CG MAP4K1 ADCY5 MAPK9 RAB40B STAT5B SHC2 MAPK10 TMEM219 RAB33B INS-IGF2 PIK3CA RAB44 RABGGTA RAB18 RABEP1 RAB3IL1 RAB6C RAB40A RAB42 STAT3 RAB41 RAB11FIP1 PAPPA MAPK4 RAB38 INSL6 RAB5A ADCY3 MAP3K1 RABGGTB DIRAS3 RABGAP1 SH2B1 MAP3K11 RAB3D IGFBP1 IGFBP2 PIK3R5 RAB11FIP2 CREB3L2 RIN2 MAP2K4 PIK3C2A MAP3K15 GHR RAB3B RASA4 PRKACG MAP2K2 AKT2 MAP4K4 PAPPA2 MAPK7 RAB29 HRAS TYK2 GNAS IGFBP5 MAPT RAB27A MAP3K9 GNAI2 IGFALS RAB5B RAB33A INSL5 RAB39B MAP3K3 DIRAS1 SOCS1 RAB11FIP5 IGF2 CREB3L3 FOXO3 SHC4 PIK3AP1 STAT5A PIK3R3 ADCY4 GHRHR MAPK3 RAB37 MAP4K2 RAB23 RABL2A RABEP2 RAB32 RAB2B IGFBP6 MAP3K8 FOXO4 MAP3K4 RAB3GAP2 RAB26 RAB1A MAP2K6 RABEPK RAB8B ADCY1 RABIF JAK1 SHC3 MAP2K5 GNAI3 MAP3K6 RAB40AL MAPK8 MAPK8IP3 MAP2K1 MAP3K10 SOCS3 RAB13 CREB3L4 RASA3 ADCY8 MAP2K7 RAB28 MAP3K14 PIK3IP1 RAB43 RABGEF1 RAB35 RASA4B RAB14 RRAS2 MAP1B IGF2R RAB31 MAPK12 RAB11FIP3 RAB24 RAB6A MAPK15 GNAI1 FRAS1 MAPK13 MAP3K13 RAB9A NRAS EP300 IGF1 RAB3IP PRKACB RAB2A RAB19 PIK3R2 RABGAP1L GHSR KRAS RASD1 RASD2 PIK3CB RAB3GAP1 ERAS RAB25 MAPK14 PLAAT1 MAPK8IP1 RRAS RAB3A GH2 MAPK1 INSR CREB1 STAT1 SSTR3 PIK3C2G ADCY7 RAB3C MAP6D1 MAP4K5 RABL2B RAB8A RAB34 RAB5C RAB9B RAB10 IGFBP3 RAB7A PIK3R6 SSTR2 PIK3CD SOCS2 RAB11FIP4 IGFBP4 PIK3R1 GH1 CREB3 CREB5 MAP4K3 RASA2 AKT3 PRKACA
Column: elife-58615-supp9.txt--Gene_name
Caption: Pathways representing core genes for serum testosterone biology.Pathway, which class of genes; Gene name, name of gene included in the given pathway

Genes (134): GUCY2F PDE5A ENTPD5 PPAT AK1 NME3 NME4 NT5C PKLR PDE4C AK2 AMPD1 NT5C1B GUK1 PFAS AK6 ADCY7 PGM2 ADCY9 ADCY8 FHIT PDE9A SLC22A11 NME6 GUCY1A1 ADCY4 GMPR ADK SLC22A7 PRPS1 ENPP3 AMPD3 ADSS2 PDE3A URAD SLC16A9 PDE6D PKM SLC5A12 PAPSS1 PDE4A ADCY1 IMPDH1 GUCY2C ADCY3 GDA NT5C3B IMPDH2 AMPD2 APRT ABCG2 PDE1B PGM1 ENPP1 PDE1A RRM2B NUDT2 PDE4D PDE11A PDE2A PDE6G PNP HPRT1 DGUOK PDE6A AK5 PDE8B ALLC NT5C3A AK8 ADCY5 ENTPD4 NPR1 ABCC4 ENTPD2 XDH AK7 GART AK4 PDE7B ITPA ENTPD3 GUCY1B1 ADCY6 NT5C1B-RDH14 RRM1 NUDT9 PRUNE1 ADA2 RRM2 NPR2 NT5C2 GUCY1A2 PDE8A ENTPD6 SLC2A9 NME2 PDE1C AK3 PDE4B GMPR2 PDZK1 NME1-NME2 PDE10A SLC17A1 NT5E NME7 PRPS2 ADCY10 NT5M PDE7A PAICS PDE6B NT5C1A ATIC NTPCR CANT1 NUDT5 HDDC3 PDE3B ADSS1 GMPS DCK ADCY2 ENTPD8 ENTPD1 PAPSS2 NUDT16 GUCY2D NME1 AK9 SLC5A8 PRPS1L1 ADSL
Column: elife-58615-supp8.txt--Gene_symbol
Caption: of the SNP-based heritability is explained by variation at genes in enriched pathways (see **Supplementary files 8**)  Pathways representing core genes for serum IGF-1 biology.Pathway, which class of genes; Gene name, name of gene included in the given pathway

Paper: PMC7884075
